Paper: PMC6786562
Gene lists read by software from the paper's tables and supplementary files (Rummagene). Names were converted to human gene symbols, whatever the organism studied; row order is not kept.

Column: pone.0223724.s003.xlsx-qPCR-D0; pone.0223724.s003.xlsx-qPCR-Mean_D0; pone.0223724.s003.xlsx-qPCR--Rep; pone.0223724.s003.xlsx-qPCR-Rep; pone.0223724.s003.xlsx-qPCR-Unnamed_24; and 1 more
Caption: Interactive plot data.(XLSX)  Click here for additional data file
Genes (26): GATA6 KLF8 POU5F1 PAX6 GSC SOX17 SNAI1 NANOG SOX2 HHEX GATA2 GATA3 CDH2 MIXL1 SNAI2 GATA4 HAND1 LGR5 FOXA2 CDH1 ZEB1 BMP4 VIM WNT3 EOMES KDR

Column: pone.0223724.s003.xlsx-qPCR-Mean
Caption: Interactive plot data.(XLSX)  Click here for additional data file
Genes (27): SNAI2 KDR LGR5 SOX2 VIM GATA3 ZEB1 BMP4 SOX17 CDH2 CDH1 KLF8 NANOG SNAI1 EOMES GATA4 FOXA2 GSC NES HHEX GATA6 PAX6 MIXL1 HAND1 GATA2 WNT3 POU5F1

Column: pone.0223724.s003.xlsx-qPCR-s_d
Caption: Interactive plot data.(XLSX)  Click here for additional data file
Genes (10): GATA6 WNT3 EOMES HHEX MIXL1 FOXA2 SOX17 LGR5 GSC GATA4

Column: pone.0223724.s003.xlsx-qPCR-Unnamed_43
Caption: Interactive plot data.(XLSX)  Click here for additional data file
Genes (16): KLF8 BMP4 SNAI2 GATA3 KDR VIM PAX6 SNAI1 SOX2 CDH1 NANOG ZEB1 HAND1 GATA2 CDH2 POU5F1

Column: pone.0223724.s001.xlsx-qRT-PCR_primer_sequence-S1_Data_Primers_for_RT-qPCR
Caption: against the expression level of GAPDH. Primer sequences are shown in the supplementary file **S1 Data**  Primers for RT-qPCR.(XLSX)  Click here for additional data file
Genes (28): KDR SNAI1 PAX6 SOX2 MIXL1 FOXA2 HHEX KLF8 GATA6 GSC HAND1 EOMES CDH1 ZEB1 LGR5 GAPDH NES NANOG VIM POU5F1 SOX17 BMP4 WNT3 CDH2 GATA4 GATA3 SNAI2 GATA2
